Paper: PMC9685410
Gene lists read by software from the paper's tables and supplementary files (Rummagene). Names were converted to human gene symbols, whatever the organism studied; row order is not kept.

Column: fimmu-13-1040442.pdf-4-Gene
Genes (6): IL6 CCL17 IL13 IL4 IL5 TNF

Column: fimmu-13-1040442.nxml--Gene
Caption: IL-5, IL-6, IL-13, CCL17, IFN-γ, TNF-α and β-actin (Sangon Biotech, China) are shown in **Table 1**  Primer sequencesIL-4RIL-5IL-6IL-13IFN-γCCL17TNF-αβ-actin
Genes (5): IL6 IL5 IL4 CCL17 IL13
